Paper: PMC5784859 (part 2 of 4)
Source: Rummagene, which extracts columns of genes from supplementary tables. Genes are given as human symbols even where the study used another organism, and not in the table's order.

Column: NIHMS921103-supplement-supp_table1.xlsx-dc-featureData_symbol
Caption: expressed genes (logFC > 2, FDR < 0.05) in at least one cell type (**Supplementary Table 1**)
Genes (571): RABGAP1L, CXCR4, IL1RN, IRF8, MASTL, IGFBP4, MX1, SLFN5, PNRC1, NMB, TAPBP, ARRB2, RTCB, DHX58, RPL4, VMO1, NAGK, CFLAR, TYMP, ANKH, MPST, ZBP1, PARP11, S1PR4, AIM2, XRN1, CREB5, TMEM14C, IRF7, PPIF, ANKFY1, IFIT1, HLA-E, DESI1, TMEM140, PSMB8, CD2AP, TM2D2, DNAJA1, PAXX, SOCS1, ATP1A1, TUBB2A, IFITM2, HSPH1, TFEC, VAMP5, IL27, EVI2B, SAMD9, CXCL11, MAP1A, TLR7, TMEM219, POMP, RBCK1, GPR141, CTNNBIP1, RNF213, AVPI1, PDCL3, PRPF38B, MAP4K4, LGALS3BP, MYBL2, IFI35, ALKBH7, ARL6IP6, FUT7, ISG15, DRAM1, CBR1, TMEM50A, GZMB, CCL3, RELA, FLNB, SP100, CCL8, LGMN, SNX2, GBP7, SPN, S100A9, H3-3A, PNOC, SELENOS, MRPL17, TCTN3, MED25, PFKP, ZMIZ1, LILRA4, GCNT2, CD274, FUT4, PSMA4, DDX60, ATF5, APPL1, ADPRS, RTP4, IL32, FGD2, FGR, GSDMD, BAG1, BST2, IFI16, KPNB1, KARS1, P2RY6, MYL12A, ATG3, SDS, AHSA1, CLEC4C, FBXO6, LYN, ATF3, HNRNPA1, CASP7, STOM, RIGI, TMEM273, PDLIM7, NAPA, NCF1, SP140, SLC35B1, TPI1, APOBEC3C, SLC31A2, HOMER2, PLAC8, ZNF511, CTSC, SP110, LY6E, TRIM14, GBP2, COTL1, MZB1, OAT, OASL, PLD4, OGA, PPM1K, ISG20, TINF2, ARL5A, SLC25A33, TDRD7, MRPL32, PSME2, CXCL16, APOBEC3F, CKS2, OLR1, HERC5, ATP2B1, FAM177A1, MYCBP2, F8A1, KIF22, CSRNP1, CXCL13, OPTN, OAS3, BIK, TMEM106A, TUBA1A, PRF1, GPR180, CD38, SELL, APOBEC3G, CASP4, IFI44, RIPK2, ARLN, BCL2L14, CTSZ, CASP10, SIRT6, CMPK2, PI4K2B, PLAAT2, TRIM5, CKB, CPSF6, BTAF1, IFIT5, FAM135A, APOL2, ESD, DYNLT1, SLC41A2, DLAT, PARP12, CSRP2, CCSER2, IL15, CLIC3, PALLD, IL1R2, TASL, ARHGDIB, ANPEP, LAP3, GTF2B, SHFL, TAP2, PILRA, TOX4, ODF2L, CCND2, CTSS, HIVEP3, CDC73, C12orf75, GADD45B, SMCHD1, SERPING1, PHACTR4, PARP9, HSH2D, NUDCD1, CAT, WARS1, ZNG1B, JUP, DECR1, SLC43A2, GPX1, OGFOD1, SORL1, CCL5, CTSH, TENT5A, CDKN2D, PHF11, RAB32, MT2A, CXorf38, HSP90AA1, SLC38A5, NIT2, DCK, MAP3K13, TNFSF18, JARID2, MOV10, LEPROTL1, CD69, CYP27A1, CNP, GLIPR2, USP15, CIRSR, PSME1, MAFF, LAG3, SAP18, APOBEC3A, IFI27, ILKAP, ZNFX1, COX5A, PPA1, KLF6, CCNH, FXYD6, FXR1, BCL11A, TRIM22, NDUFA9, ACTN1, ZC3HAV1, FOXN2, CEBPB, NEXN, IFIT2, CGAS, CCR1, DENND1B, STAT2, LGALS9, KCNN4, GBP4, CNPPD1, ANTXR2, CXCL1, SNX10, SRGAP2, ATF6B, DUSP5, CXCL2, UBE2L6, RNF114, ARHGEF3, PARP10, SAMHD1, MNDA, CD47, PSMA2, HLA-F, RSAD2, TRIM21, BLVRA, IGFBP7, LGALS3, TYW3, SMPD3, FHL3, FAM50A, TNFSF10, TRIM56, NCBP3, IDH3A, PHACTR2, OPN3, NCOA7, SLAMF7, CHMP5, WDFY1, INSIG1, TNFRSF4, TRAM1, HSPB1, CLEC2D, C3orf38, CD1D, SPSB3, APOBEC3B, NUB1, TGM1, ARL5B, APOL6, HMG20B, PRKAG2, HMGN3, RILP, SDC2, RGL1, RAB8A, SSR3, GCA, IDO1, ATP5IF1, PNPT1, BBX, RDH14, EVI2A, CST7, PHLDA1, ATP6V1H, GADD45A, MVP, SPART, SSR1, PKIB, CCL22, HES4, AP3B1, MIA3, TKT, SFT2D2, PLAU, PLAAT4, EIF3L, GCH1, RGCC, B3GNT2, RPS6KA1, DOK2, GBP5, CHD1, AGO3, EXOSC9, MAT2B, CACYBP, CD48, ASCL2, IFITM3, TRIM44, TOR1B, CD36, MAD1L1, EHD4, ITM2C, PCGF5, IFI44L, IER3, ENDOD1, EPSTI1, FAS, TNFSF13B, PLA2G7, DRAP1, CALHM6, BIN1, GNB4, BAIAP2, RNF138, MAP1LC3A, HELZ2, APOL3, PDGFRL, STAT1, BCKDK, IRF9, BLZF1, TAP1, ENG, S100A8, STX17, IFITM1, DDX60L, PPP2R2A, GLIPR1, CD164, HSPA1B, MYOF, C5AR1, CNDP2, SEMA6B, IFI6, EEF1G, HSPA1A, RAB31, MYD88, TMEM138, SH3GLB1, UNC93B1, IFNGR1, GMPR, CHST12, IL15RA, SSB, LGALS2, SELENOO, CASP8, SRD5A1, PLBD1, SMC6, TRH, CLEC2B, OSM, SAMD9L, PML, TPMT, CYP1B1, SUB1, TRAFD1, CD9, JAML, SPATS2L, MRPL15, ARHGAP15, PDE7A, SPTLC2, VCAN, PAIP1, CAST, BLVRB, PSMB9, TRANK1, CLEC5A, KIAA0040, DNAJB4, EIF2AK2, MX2, CLIC4, GBP1, ACAP2, TFPI, CHPT1, MCL1, CLIC1, TMX1, SCARB2, PLSCR1, IRF2BP2, MAP2K6, RRBP1, RAB29, IFIT3, PLXDC2, IL4I1, PARP14, SMOX, ZFAT, PLEK2, ITGA4, ADAR, NMI, SIVA1, CLN3, BAZ1A, ANKRD22, NKG7, PID1, OAS1, LILRB4, RAC2, BLNK, MESD, WNT10A, OSBPL9, GLA, ARHGAP27, NADK, CCL2, RAMP1, MIER1, ETV7, CXCL8, HAVCR2, PLAUR, CXCL9, HAPLN3, DCP1A, CLTB, SNX6, GLRX, NT5C3A, SP140L, DTX3L, IRF1, MACROH2A2, HESX1, GBP3, TREX1, RBBP6, SCT, EMP1, HERC6, CXCL10, LILRB1, WDR41, LTA4H, VEGFA, UNC119, TSPAN13, TMSB10, SMARCA4, RRAGC, OAS2, HSPE1, FOS, ARHGAP10, TMEM60, TIA1, GSN, CORO1A, PDE4A, C1GALT1C1, FGL2, IRF2, XAF1, GRSF1, PTDSS1, NSD1, CCR5, IFT20, SMIM14, FKBP4, BRK1, CASP3, IFIH1

Column: NIHMS921103-supplement-supp_table1.xlsx-cd19-Unnamed_0
Caption: expressed genes (logFC > 2, FDR < 0.05) in at least one cell type (**Supplementary Table 1**)
Genes (559): DENND1C, PTPRO, APOL3, STAG3, GNG5, MYL12A, ARL5B, GPR18, N4BP1, IL6, COMMD3, IL16, EAF2, NFRKB, PARP12, INAFM1, LNPEP, CHST12, C21orf91, SECISBP2L, SLFN12, RNF19A, TNFRSF9, PIK3AP1, NPC2, BCL7C, WARS1, TRIB1, TDRD7, SORL1, IGFBP4, FCHSD2, SCAF4, DNAAF2, DENND1B, BCL2L14, SOCS1, PKM, C12orf42, NAALADL1, PGAP1, FAS, GSTP1, GBP5, TMEM126B, MOV10, MICB, CTSO, IFIH1, CLMB, CCDC50, NMI, CCSER1, USP15, PARP9, ENDOD1, CHI3L2, CNDP2, JUP, MOB3A, RSAD2, APOBEC3A, ELF1, BTG3, GBP7, TTC3, CASP4, IFI44L, RBM11, IRF7, TTC39B, TRAFD1, IFITM1, RGCC, YPEL3, ZNF524, CCL8, NME4, GNB4, MASTL, TMEM140, DNAAF4, NAPA, GCNT2, CCDC106, AP3B1, DUSP5, IFIT3, ZNG1B, TMEM263, AIM2, TARBP1, PRDX5, IRF2, BRCA2, TNFRSF4, MCL1, ACSL3, XAF1, UTRN, DNPH1, HERC6, HELB, SP110, HLA-DOB, SCARB2, BORCS6, LAG3, RTCB, SAMD4A, CLEC2D, IRF9, PLSCR1, TBC1D10A, INPP1, THEMIS2, CMPK2, SRD5A1, NCOA7, HLA-DQB2, SP100, PRKD2, HACD3, TREX1, TMSB10, AKT2, FADS3, BEST1, RNF138, GTF2E2, SNX6, ESYT1, CLEC2B, CD38, SQOR, IDH3A, HLA-DMA, TNFRSF13C, ORAI3, SLC35A5, RBM43, SCML1, EML2, TRIM14, GIMAP5, GPX1, FLOT2, CARD16, CERK, FKBP5, RBCK1, CCNG2, GPR82, TUBA4A, HAPLN3, MS4A12, APOL6, HAPSTR1, PARP14, NAPRT, TNFSF10, AHCY, KAT2A, ABHD15, TENT5A, TIPARP, LAP3, CTSH, UBE2L6, PATL2, TSPAN13, DLAT, IFIT5, IZUMO4, STOM, MYCBP2, FAABTP, RASGRP3, SPSB1, CASP10, IFIT2, PFKP, BAG1, QPCT, CHMP5, ANXA2R, HLA-E, ID3, ALPK1, PARP11, IRAG2, TACC3, HIF1A, MAGEF1, BLZF1, H3-3A, ARK2N, SUB1, DMXL1, JUN, CXXC5, BBX, PARP10, CCL7, TRIM69, MX2, EIF2AK2, CGAS, RP2, PSMA4, FOS, SHFL, IFI35, LTA4H, CD164, IRAK2, HPS5, NT5C3A, TRIM25, OAS1, NVL, ZCCHC2, HLA-DMB, PAX5, TENT4A, IL27RA, UBALD2, PSMA2, NRP2, NAMPT, CEP295, UBA7, BIN1, ELK4, TRIM38, CD79B, DTX3L, TRAF3IP3, UBE2J1, IFI6, GLS, PLOD3, UBXN2A, DYNLT1, GBP2, GRHPR, TRIM22, SP140, MEF2A, CLN5, ACTA2, RHOF, ADAM19, CKLF, ARRDC2, TMEM123, NEIL1, PARP8, SLC18B1, UXS1, CYB561A3, CXorf38, ATG3, FNBP1, ZC3HAV1, ARHGAP5, PSME2, NDUFA9, WNT10A, SIGLEC14, PRR5, MARCKSL1, DDX60L, PLEKHG7, RPS6KA5, BCL11A, BATF3, PNPT1, ABI3, IFITM3, CXCL10, GABARAPL1, B3GNT2, LIG4, HOPX, PSMB8, PRCD, TYMP, CD82, DHX58, ZBTB32, COQ8A, CACNA1A, OAS2, ZNFX1, ARID5A, LAMP3, ETV6, RIPK2, ZBP1, PTPN4, MYO9B, ALOX5AP, KDM6A, EPSTI1, MPEG1, LYL1, QKI, EHD4, NEXN, SUSD3, PBX4, SYNE2, IFITM2, SAMD9, SPPL2A, MVP, DOCK8, ST14, SPTLC2, DRAP1, MIA3, SCLT1, LGALS9, ITGA4, STX17, TNFSF13B, ARHGEF3, ODF2L, FERMT3, PAXX, ISG15, LY6E, MACROD2, TXNL4B, CDC73, FAM43A, IFIT1, SASH3, IFI44, HES4, SAMD9L, GMPR, PIK3IP1, GABARAP, PMAIP1, GLIPR2, GSTK1, UCP2, ADAR, MR1, IRF8, LRATD2, XRN1, KCNA3, ZFTRAF1, IFI27L1, KIAA0040, TMX1, ATF3, KLF2, ECE1, HSPA1A, LSP1, TMF1, SLC27A2, CD69, TAP1, BBC3, TRIM21, HSH2D, S100A8, IRF1, C3AR1, CNP, MNDA, CD68, PPM1K, BST2, GPR180, USF2, PPP2R2A, RPS6KA1, CCL2, MAGT1, RFX5, HDAC1, FGD2, LRBA, SELL, IFI16, L3MBTL3, PML, TCEAL3, CASP7, LMO4, VSIR, STX16, IFI27, RBM7, IL15RA, RAB13, TCIRG1, APOBEC3B, PHF12, TLR7, RAB31, CXCL16, LGMN, GSDMD, UNC93B1, IL23A, HERC5, PSMB9, SOBP, NAA25, ABTB1, CD2AP, SEC24D, ARRB2, LACTB, TNFRSF18, ZNG1A, MAN1A1, TRIM56, COX5A, LMNB1, RALB, FBXO6, LPIN2, HOOK2, LGALS3BP, DCK, TRIM44, PLAAT4, RABGAP1L, MT2A, CD48, BROX, CFLAR, JAK2, TBX21, VAMP5, SLC38A5, TBC1D10C, DNAJC15, STAT1, STAP1, L3HYPDH, CXCL11, LAT, PI4K2B, WDFY1, TTC38, SLFN5, TANK, RNF213, PTTG1, TES, SATB1, SPRY1, SMCHD1, CASP1, GCH1, IDO1, BLK, WDR54, SPATC1L, MTHFD2, CAST, SESN3, TAP2, ALDH2, TSC22D3, SFR1, ETV7, MYD88, AIDA, KLF10, GCHFR, SAMHD1, NUDCD1, NUB1, TLR10, SLAMF6, ISG20, CST3, TSR3, PHF11, UBE2F, SPI1, RIGI, MLKL, RTP4, BRD3OS, HEXD, TRANK1, FIG4, DERL1, TRIM5, PLAC8, ZNF267, MX1, GLIPR1, ADRB2, PABIR3, GBP4, CDKN2D, SCML4, PARP15, MRPL44, HERC1, AZI2, DEK, EFR3A, SPATS2L, IL1RN, PIM1, BAD, OAS3, DNPEP, LPAR5, PRCP, GBP1, APOL1, PET117, E2F5, SNRNP25, GEN1, EVI2B, ZZEF1, PITPNC1, RAC2, OASL, DDX60, TRIM8, CIMAP1B, STAT2, BCL7A, MMP7, FGL2, EXOSC9, GAMT, RAB29, TMEM87B, CAPNS1, APOL2, ZNF92, APOBEC3H, ZNF620, DNAJA1, CSF1, HELZ2, C17orf58, ST3GAL5, TIA1, PRF1, GLRX, SAT1

Column: NIHMS921103-supplement-supp_table1.xlsx-cd19-featureData_symbol
Caption: expressed genes (logFC > 2, FDR < 0.05) in at least one cell type (**Supplementary Table 1**)
Genes (562): DNAAF2, FOS, SCAF4, HDAC1, MLKL, COX5A, B3GNT2, TRIM5, ZNF620, JAK2, ARL5B, NCOA7, CLN5, DERL1, MPEG1, CFLAR, CAPNS1, QKI, ZCCHC2, UXS1, ZNG1B, ADAR, HES4, KCNA3, NVL, TMSB10, DUSP5, RNF213, TMEM123, DMXL1, PI4K2B, SLC38A5, GBP2, MASTL, ARID5A, KAT2A, GLIPR2, MR1, TRIM22, TBX21, DNAAF4, TIA1, DHX58, EAF2, MACROD2, NDUFA9, ANXA2R, ABHD15, BAG1, HACD3, SNRNP25, KLF2, ISG20, TRIM38, PAX5, ZFTRAF1, GCNT2, SPRY1, TANK, APOL6, CARD16, ETV6, GLRX, CXXC5, DTX3L, CLEC2D, TRIM56, BORCS6, IRF7, STX17, PLEKHG7, PET117, CCSER1, DRAP1, IFI44, BIN1, IFI35, CYB561A3, PARP11, GSDMD, HIF1A, ACSL3, CKLF, LY6E, HLA-DMB, NT5C3A, WNT10A, MAN1A1, IFITM1, XAF1, MYO9B, ALPK1, PTPRO, FAS, PARP9, TNFSF10, TCEAL3, ORAI1, ESYT1, ISG15, ALDH2, GCH1, IL16, PSMA4, HEXD, ORAI3, MNDA, LSP1, TES, SP100, WDR54, PKM, NMI, SAMD4A, FAM43A, CNP, UTRN, GBP1, IRAK2, SP140, CD79B, AKT2, TNFRSF18, DDX60, IL15RA, ELF1, TRIB1, USP15, LRBA, COMMD3, PLAAT4, PNPT1, ITGA4, AZI2, VAMP5, OAS1, CMPK2, BRD3OS, LMO4, SATB1, SCML4, RTCB, IGFBP4, GNB4, CD68, FLOT2, MT2A, SLAMF6, TRIM69, ADRB2, CTSH, NPC2, IFI27L1, CLMB, UBA7, KDM6A, GPR18, GEN1, TLR7, LAP3, CCL2, RBM11, KLF10, PPM1K, RASGRP3, TBC1D10C, DENND1C, FERMT3, IRF9, RBM43, DNAJA1, DDX60L, CASP4, FBXO6, DEK, SAMD9L, TNFRSF13C, LPAR5, NFRKB, GLS, QPCT, SOD2, APOBEC3H, TMF1, GBP7, C12orf42, PAXX, ELK4, HPS5, CST3, TXNL4B, IRF2, MVP, NME4, SLC35A5, ADAM19, LNPEP, SNX6, SPI1, SPATS2L, PSMB8, GBP4, DYNLT1, GPX1, MTHFD2, HOOK2, ZZEF1, SCLT1, ETV7, CD2AP, OAS3, NUDCD1, ARHGEF3, MIA3, NEXN, LMNB1, NAMPT, PML, STX16, PARP15, PPP2R2A, GABARAP, BROX, ODF2L, TTC39B, ZNG1A, LYL1, VSIR, SIGLEC14, CD48, SEC24D, AHCY, APOL3, ABI3, TREX1, FKBP5, GPR180, CCL8, PLOD3, JUN, BATF3, PRCP, PITPNC1, MS4A12, TYMP, IFIT1, SFR1, ENDOD1, TMX1, MARCKSL1, YPEL3, LAMP3, IFIT3, STOM, KIAA0040, SPTLC2, IFIH1, ZNF524, CHST12, CHI3L2, GBP5, HERC5, L3MBTL3, BLK, TMEM140, CACNA1A, CASP7, FNBP1, UBALD2, TNFRSF9, CCDC50, DOCK8, DNPH1, IDH3A, TMEM87B, FGD2, LRATD2, LAT, FCHSD2, IFI44L, IFIT5, TSPAN13, C3AR1, TMEM263, RABGAP1L, CCDC106, STAP1, MCL1, UNC93B1, SORL1, TLR10, SELL, BCL11A, RSAD2, USF2, DNPEP, WDFY1, BBX, ZNF92, TSC22D3, IL6, MICB, APOL1, SESN3, TNFSF13B, MAGT1, ABTB1, CD164, SPSB1, RAB13, RHOF, BCL7A, CERK, N4BP1, OAS2, ATF3, LGMN, BCL2L14, IFI16, HAPSTR1, BEST1, ARRB2, NAALADL1, HERC1, PIK3IP1, C17orf58, UBE2F, CCNG2, IDO1, SCARB2, E2F5, FIG4, MOV10, FADS3, ZC3HAV1, APOBEC3B, LIG4, CD38, RNF19A, NUB1, EFR3A, SPPL2A, HELB, DCK, GRHPR, TDRD7, BTG3, HERC6, WARS1, EPSTI1, PMAIP1, PSMA2, GNG5, PARP14, RP2, RAB31, GAMT, SP110, MX1, IRF1, AIDA, L3HYPDH, TCIRG1, TRIM14, TAP2, NAPA, IFI27, IRAG2, APOL2, PIM1, CDC73, HSPA1A, XRN1, GMPR, PARP8, SECISBP2L, HLA-DOB, TRAF3IP3, RIGI, GTF2E2, RBM7, PARP10, CD69, TUBA4A, ATG3, RNF138, MAGEF1, ZBP1, SLC18B1, APOBEC3A, DENND1B, PATL2, LACTB, UCP2, HSH2D, IL23A, SLFN5, PBX4, PRR5, GPR82, TTC3, CLEC2B, ARRDC2, EHD4, C21orf91, IRF8, NAA25, SOBP, LPIN2, CD82, PIK3AP1, RAC2, ARHGAP5, SAMD9, PFKP, EIF2AK2, TRANK1, LGALS9, PSMB9, DLAT, ZNF267, ECE1, ARK2N, SLC27A2, STAT2, RAB29, IFI6, LGALS3BP, SMCHD1, SUB1, UBE2L6, ST14, CDKN2D, EVI2B, SHFL, MYCBP2, CCNQ, BBC3, CXCL11, IZUMO4, SCML1, NRP2, CHMP5, FGL2, PRKD2, TRIM44, EML2, IL1RN, S100A8, COQ8A, RPS6KA5, CAST, TMEM126B, HAPLN3, H3-3A, PRF1, HLA-E, SAT1, IFITM3, CXCL10, ZNFX1, MRPL44, TENT5A, HLA-DQB2, HLA-DMA, TRIM25, RBCK1, GLIPR1, SPATC1L, ACTA2, TENT4A, ZBTB32, GIMAP5, ALOX5AP, RIPK2, SRD5A1, AIM2, CEP295, IL27RA, TSR3, TRIM21, GABARAPL1, CXCL16, BAD, CNDP2, UBXN2A, INAFM1, GSTP1, SLFN12, IFIT2, TNFRSF4, ID3, CSF1, JUP, PSME2, LTA4H, INPP1, DNAJC15, IFITM2, MMP7, PABIR3, CASP1, EXOSC9, MYL12A, RPS6KA1, NEIL1, PLSCR1, PTTG1, BST2, BRCA2, PHF11, HELZ2, RTP4, ST3GAL5, THEMIS2, STAG3, CXorf38, STAT1, BLZF1, FAABTP, GCHFR, CGAS, OASL, PARP12, SAMHD1, CIMAP1B, CCL7, MYD88, TARBP1, SOCS1, MEF2A, PTPN4, SQOR, NAPRT, MOB3A, CASP10, BCL7C, RALB, PLAC8, PHF12, HOPX, TRAFD1, TAP1, SUSD3, LAG3, TIPARP, RGCC, TACC3, SASH3, SYNE2, MX2, PGAP1, PRCD, PRDX5, RFX5, TTC38, UBE2J1, CTSO, GSTK1, AP3B1, TBC1D10A, TRIM8

Column: NIHMS921103-supplement-supp_table1.xlsx-cd8-Unnamed_0
Caption: expressed genes (logFC > 2, FDR < 0.05) in at least one cell type (**Supplementary Table 1**)
Genes (242): EHD4, IL1RN, HEXD, ANKIB1, JAML, STAT1, BARD1, IL15RA, GMPR, SAT1, TRIM14, SELL, SMAGP, TUBA4A, MT2A, S1PR1, CXCL10, TAP1, GBP1, SOCS1, BST2, OAS1, AIM2, HAPLN3, CASP1, ACOT9, LAMP3, SOCS3, E2F3, IFITM3, CYREN, MNDA, IFNG, CXCL11, IFIT2, RSAD2, MX1, LY6E, SESN3, ISG20, SP110, SMCHD1, NT5C3A, SOCS4, MX2, SP140, TRIM22, PRKD2, MTHFD2, TADA3, SUPT3H, TMEM14C, EEIG1, EPSTI1, IFI16, MOV10, MATK, SAMD9L, CD69, PTMS, BLMH, CD48, PRDM1, PSMB9, AZI2, ARHGEF3, IFI44L, RALB, OAS2, CLEC2D, PGAP1, TRAFD1, CIMAP1B, IL18RAP, LGALS9, DTX3L, CD82, CCL2, GSDMD, TREX1, UBAC1, SAMD9, KCNA3, ODF2L, BLNK, GLS, BAG1, CTSH, SAMHD1, CD38, MYL12A, MED13, RIGI, RTP4, TAP2, TIPIN, CD68, SCARB2, PARP14, IDO1, HSH2D, DRAP1, IFI44, PCGF5, DYNLT1, TARBP1, TMEM71, ADAR, LGALS3BP, RBCK1, DNAJA1, CDPF1, ENOSF1, TANK, CASP7, GBP4, PPM1K, GBP5, ATP8A1, CHMP5, IFI27, SHFL, TRIM38, LAG3, TRIM56, MASTL, DDX60L, FANCA, UBE2L6, IL23A, CLN3, PARP12, N4BP1, SNAI3, NMI, ADTRP, GCH1, STAT2, SLC25A28, FAS, APOL6, TRIM69, CHI3L2, LNPEP, XAF1, TMEM140, STK38, CDKN2AIP, ZC3HAV1, PNPT1, MDK, RAMP1, WARS1, TRIM25, IFIT3, TYMP, FRMD4B, TENT5A, PML, CD164, GIMAP4, MYD88, FBXO6, EIF2AK2, TOR2A, PRDX4, USP15, DHX58, CXCL8, CPNE7, HENMT1, PARP9, UNC93B1, HERC6, NELL2, PARP10, ZNFX1, TRANK1, PRR5, TRIM5, IFITM2, PARP11, IFI6, IFIT1, CARD16, HELZ2, ETFRF1, LAP3, PHF11, ISG15, PRF1, HERC5, TNFSF10, CMPK2, GBP7, TRIM21, GPR155, TMEM123, PSMB8, CTSA, ANKH, PI4K2B, SP100, PSME2, SLC38A5, HELB, DAPP1, CNP, APOBEC3A, ACAD8, TMSB10, DDX60, IFIT5, CCL8, ZBTB32, TTC39B, ETV7, KPNB1, PLSCR1, SPATS2L, TMX1, ZBP1, CALCOCO1, OASL, LPIN2, IRF9, IRF2, RNF213, IFITM1, IRF7, OAS3, TNFSF13B, LIPA, IFI35, XRN1, NHERF1, NEXN, NUB1, STOM, SYNE2, DRAM2, IFIH1

Column: NIHMS921103-supplement-supp_table1.xlsx-cd8-featureData_symbol
Caption: expressed genes (logFC > 2, FDR < 0.05) in at least one cell type (**Supplementary Table 1**)
Genes (243): CMPK2, IL18RAP, PML, IFITM1, HERC6, IL23A, MASTL, GBP1, LGALS3BP, PRF1, ETV7, MX2, PLSCR1, PRR5, CTSH, ODF2L, PSMB9, PNPT1, IRF9, RALB, MOV10, GPR155, DAPP1, ZBTB32, DTX3L, CCL8, PGAP1, TUBA4A, LGALS9, TOR2A, PSME2, HEXD, GBP7, CLEC2D, ISG20, RNF213, CASP1, CLN3, CXCL8, ANKIB1, IFI44, PRDX4, BLNK, MDK, GSDMD, CIMAP1B, MYD88, IDO1, PHF11, TYMP, LPIN2, PTMS, CTSA, BAG1, IFIH1, HENMT1, CD68, CHMP5, AIM2, HAPLN3, CXCL10, GBP4, NEXN, XRN1, SAMD9L, SUPT3H, GBP5, ISG15, PCGF5, MNDA, CHI3L2, ATP8A1, TRIM5, LAG3, IFI6, PARP12, SELL, SOCS3, ADAR, TNFSF10, SESN3, EHD4, TMEM123, BLMH, DNAJA1, MTHFD2, LAMP3, IFIT2, SOCS4, MX1, ANKH, ACOT9, CCL2, SYNE2, JAML, IFI27, SPATS2L, TRIM56, SLC25A28, DHX58, APOL6, SP140, FBXO6, MATK, TMSB10, IRF7, EIF2AK2, SAT1, IFIT1, IL1RN, RAMP1, TANK, RIGI, IFI44L, STAT1, IFIT5, CALCOCO1, TMEM140, EEIG1, HERC5, TAP2, CD69, UBAC1, E2F3, CNP, NHERF1, CPNE7, SMAGP, ACAD8, IFI16, TMEM14C, TREX1, FANCA, PARP14, AZI2, FRMD4B, SOD2, MYL12A, PI4K2B, CD38, S1PR1, NELL2, TRIM25, STK38, IFITM2, OAS3, STAT2, BST2, PARP10, TNFSF13B, MT2A, CDKN2AIP, CYREN, WARS1, DYNLT1, FAS, OAS2, LIPA, TRIM38, CASP7, PARP11, SMCHD1, RTP4, ZNFX1, DDX60L, ZC3HAV1, CARD16, HSH2D, PARP9, TIPIN, KPNB1, TENT5A, NT5C3A, LY6E, BARD1, IRF2, GMPR, KCNA3, RSAD2, TMEM71, SP110, SAMD9, RBCK1, SAMHD1, TRIM21, NMI, TRANK1, HELB, TRIM69, ARHGEF3, CDPF1, PSMB8, ETFRF1, MED13, NUB1, CD82, LAP3, IFITM3, UNC93B1, CD164, SHFL, ENOSF1, PPM1K, HELZ2, DRAP1, PRDM1, SCARB2, SP100, TRIM14, OAS1, USP15, CD48, TTC39B, OASL, N4BP1, UBE2L6, TADA3, IFIT3, STOM, TMX1, TRIM22, PRKD2, SLC38A5, XAF1, DDX60, IFNG, TRAFD1, APOBEC3A, TAP1, GIMAP4, GLS, LNPEP, SOCS1, EPSTI1, ZBP1, CXCL11, SNAI3, DRAM2, ADTRP, IFI35, IL15RA, GCH1, TARBP1

Column: NIHMS921103-supplement-supp_table1.xlsx-cd4-Unnamed_0
Caption: expressed genes (logFC > 2, FDR < 0.05) in at least one cell type (**Supplementary Table 1**)
Genes (499): SAT1, MDK, ABHD14A, RNF130, RNF213, UBQLN2, ARK2N, IFFO1, TBX21, ABCG1, PTPN1, PTMS, PI4K2B, PML, DNAJA1, LPIN2, FAR2, NOG, PRF1, LNPEP, AZI2, PLLP, TAPBP, SOCS1, ANK3, ECE1, SPSB1, ISG20, CCDC146, SQOR, TRIM5, SP100, BBC3, PLSCR1, ARHGAP25, RASGRP3, RASGEF1B, CHRNB1, PTGER2, RCN1, SNRPN, TRIM38, PRKCE, TMEM229B, GBP2, TASL, CIMAP1B, CACNA1A, OAS3, ACOT9, NMI, TCEAL9, SAMHD1, IFI35, SELENOM, IL15RA, SLC38A5, TSPAN4, ENDOD1, CYREN, TAP2, GPR171, IFIH1, MAP2K3, PTPN22, FAS, RGS1, PYHIN1, TNFAIP6, GBP7, GIMAP4, ECRG4, MNDA, LIPA, DNPEP, SUPT3H, CROT, CXCL11, PSME2, ALOX5, UBA7, HES1, TNK2, CASP4, SNX6, AOAH, LRRC2, TRIB1, PSMA4, IFI27, WHR1, DRAP1, APOL1, RALB, FAHD2B, CPNE7, CHMP5, SSX2IP, MYL12A, LAMP3, GNB4, TOM1L2, ADRB2, PARP8, OPN3, ARL6IP6, STOM, SLC25A28, ARHGEF3, GCH1, CCSER1, GNG5, LINS1, CNDP2, IFI16, IRF9, IFI6, MCOLN2, ITM2C, TOM1, MT2A, TMSB10, PYCR1, MKRN1, VAMP5, SHFL, BATF3, KPNB1, TREX1, CASP7, FEM1C, LGALS3BP, TBC1D1, TAF4B, LAG3, PKIG, ACOD1, CEACAM1, TOX2, CXCL10, P3H4, IFI44, CEP192, MASTL, APOL2, NCOA7, ANXA2R, KCNA3, ETS2, IL1B, OAS1, GSDMB, CCL2, IL1RAP, IRF2, FAM3A, CD9, BLMH, RGCC, ODF2L, CD164, SOBP, SAMD9, VSIG1, CHSY1, PHF11, ERAP2, ANKFY1, IL4I1, RBM11, MORC3, DYNLT1, CHST12, CD48, CLEC2B, TTC38, PPFIBP1, GLIPR2, ACTA2, CD38, AIM2, LY75, SETX, IL2RA, TIMD4, UNC93B1, USP18, PARP10, RGS14, FUT8, CISH, MICB, PDK2, CNP, NUCB1, NELL2, THBS1, PMAIP1, APOL6, MAP1LC3A, PRKD2, AVPI1, HM13, SP140L, IDO1, GBP1, MOV10, PCGF5, EHD4, XIAP, QPCT, SLAMF7, EPHB6, FXYD7, WDTC1, SERPING1, CDHR3, ADTRP, PSMB9, ZBP1, ADAR, CYP2J2, ICOS, TARBP1, PSMB8, SAMD9L, HERC6, FXYD2, PSMA3, TRIM14, NEXN, TAFA2, CCL7, FKBP11, MMP9, LYN, HIF1A, OAS2, CCDC142, FBXO6, OASL, ZNF620, ETV7, C3AR1, TRIM8, FANCA, JAML, CD27, STIMATE, DAPP1, TRIM69, RSAD2, NUB1, SELL, CARD16, IFIT2, PGPEP1, ATP10A, PSEN2, SIT1, GSDMD, DBP, PHPT1, PATL2, TRIM21, LAIR1, SYNE2, SLC18B1, BRCA2, IL15, GBP4, CASP1, ZBTB32, SLFN12, DEPDC7, LRRC14, IRF1, IRF8, NT5C3A, LY6E, TAP1, PRPS2, EIF2AK2, HESX1, PRR5, SEC24D, SP110, SECTM1, MLKL, LPP, CTSF, ATG2B, WNT10A, IFITM1, UBE2L6, IRF7, SWT1, PABIR3, TGM1, TTC39B, BLVRA, SP140, TTC21A, WARS1, VCAN, L3MBTL3, CEP120, ACSL5, IFIT1, FAM89B, SFXN3, NCF1, SPTLC2, CTSS, IFIT5, ZNFX1, KIFC3, MTHFD2, ITPK1, DDX60, CASP10, DCK, H1-0, TMEM140, INPP1, DDX60L, C1GALT1, CD14, PRR7, PGAP1, YPEL4, KAT2A, IL23A, TKTL1, GIMAP6, RPS6KA5, RBM43, KRT2, THAP8, CD68, IL18RAP, CD274, C2CD4D, PSTPIP1, USP28, XRN1, CDKN2D, TNFSF10, VAMP1, BARD1, TRANK1, YEATS2, LYPD3, C4orf33, JAK2, CXCL8, VSIR, IFITM3, GPR155, SLFN13, HSH2D, PLAAT2, GBP5, LGALS9, CMPK2, ARRDC2, APOBEC3A, TRAFD1, TDRD7, PNPT1, PIM2, TMX1, HEMGN, PARP9, HDX, USP42, MVP, PRDX4, HOPX, CASTOR1, GMPR, PSAT1, SIDT1, NDC80, PLAC8, DTX3L, TRIM25, MOB3C, TMEM71, TRIM22, GPR180, TLR1, CPNE2, BAG1, DPEP2, ASCL2, STAT1, CYTH4, UTRN, ARSG, SCML4, SNTB1, VCPIP1, FAM43A, PSME1, TYMP, SCLT1, RBCK1, GCA, IDH2, SCARB2, GCNT2, RTP4, HEXD, ISG15, NAPA, HDAC7, XAF1, MAP3K8, MX2, EPSTI1, TM7SF2, CALHM2, NADK, IFIT3, BST2, FRMD4B, TNFSF13B, PPM1K, STARD10, BCL2L14, OXT, AQP3, SDS, MMP7, EXOC2, PLEK, NMB, ITGB2, SIRPG, KLF5, APOBEC3B, KIAA0040, SMCHD1, FAM13A, NSMCE1, LAP3, TENT5A, ATF5, SPATS2L, IL1RN, IFI44L, TMEM187, GPC2, TUBA4A, DHX58, ZCCHC2, TMEM62, CCL8, IPCEF1, CMTR1, PARP14, PARP12, HPSE, DLL1, EMP1, RIGI, IER5, CALHM6, GCNT1, MAP3K5, PILRA, IFITM2, DGLUCY, HELZ2, HAPLN3, GBP3, STAT2, CD69, MX1, CD82, N4BP1, OGFR, TRIM56, ID3, HELB, DNAJC18, AKAP7, USP51, SCFD2, USP15, HERC5, CHRNA6, MYD88, S100A8, ALPK1, HES4, ZNF107, PARP11

Column: NIHMS921103-supplement-supp_table1.xlsx-cd4-featureData_symbol
Caption: expressed genes (logFC > 2, FDR < 0.05) in at least one cell type (**Supplementary Table 1**)
Genes (503): TASL, IFI6, PPFIBP1, SWT1, LY6E, SPSB1, SCLT1, CDHR3, SPTLC2, MNDA, ALOX5, APOBEC3B, APOL6, CCL4, STAT1, PSMA3, TREX1, FAM43A, PHF11, TRIM5, TRIB1, SPATS2L, CD69, PSTPIP1, LAG3, BBC3, OXT, TAF4B, ENDOD1, NEXN, SERPING1, WHR1, ZBTB32, SETX, CEP120, CHST12, SCFD2, MMP9, AQP3, MTHFD2, APOL2, PRR7, CIMAP1B, OPN3, SNTB1, SEC24D, DBP, FAS, CYTH4, CCL3, DDX60L, LAIR1, EHD4, CDKN2D, HES1, INPP1, CEP192, CCSER1, DTX3L, AVPI1, N4BP1, RASGEF1B, HPSE, CD82, EPSTI1, FKBP11, IL2RA, THAP8, PRPS2, IDO1, USP51, ITM2C, IFIT2, IFITM2, DAPP1, OAS2, C4orf33, SLC25A28, GSDMD, DHX58, YEATS2, LGALS9, TMX1, GIMAP6, HAPLN3, SLFN12, IFITM1, PARP12, CASP7, PSMA4, CNP, FEM1C, EPHB6, TRIM8, CISH, PSME2, NCOA7, APOL1, IRF7, ANK3, OGFR, USP18, CD48, ACSL5, SOBP, CLEC2B, MX1, NSMCE1, RNF130, ANKFY1, KAT2A, RIGI, RGS14, CXCL11, NMI, TNFAIP6, YPEL4, FAR2, CCL8, PABIR3, PLSCR1, DPEP2, TOX2, IRF8, HEXD, MYD88, GCH1, GCA, UNC93B1, IL1B, ADTRP, TRIM22, IL15RA, HDAC7, BST2, HELZ2, ADRB2, SYNE2, TAP2, L3MBTL3, PSEN2, CD38, PLLP, CALHM2, MYL12A, OAS3, IFI44, PYCR1, C1GALT1, IFI35, PRKD2, USP15, CTSS, PARP10, CD274, RPS6KA5, HOPX, TRIM69, STAT2, CD68, TAFA2, RCN1, SLC38A5, OAS1, CASP1, LAMP3, BATF3, FUT8, SAT1, PI4K2B, CPNE2, MOV10, ZNFX1, IL1RAP, SHFL, CROT, PTPN22, PIM2, IL15, CTSF, IFIH1, NUCB1, GBP4, ACOD1, ETS2, S100A8, CMPK2, STOM, CXCL10, MKRN1, HERC6, MORC3, AIM2, CCL7, TRAFD1, ZNF107, GBP3, ID3, TRIM14, IRF9, BLVRA, RNF213, GBP5, BARD1, DYNLT1, TTC38, PSMB8, PARP9, SP140, CD9, CASP10, SP100, RALB, IFITM3, SSTR3, WNT10A, HESX1, TMSB10, VSIR, NOG, THBS1, IL23A, NAPA, ZBP1, WARS1, GPR171, ARSG, SECTM1, CASP4, PHPT1, FAM89B, TKTL1, TRIM38, LRRC14, TNK2, ERAP2, TRIM25, NUB1, HEMGN, GNB4, HM13, ABCG1, IFI16, CXCL8, TIMD4, MVP, KIAA0040, FXYD7, PRF1, MAP2K3, AZI2, GPR180, P3H4, TOM1, AOAH, SFXN3, TSPAN4, MX2, DNAJA1, LIPA, NT5C3A, GBP1, TARBP1, OASL, PMAIP1, SP140L, GSDMB, STIMATE, TMEM187, IDH2, FBXO6, EMP1, PSAT1, TOM1L2, SNRPN, IER5, ARL6IP6, TDRD7, CHMP5, UTRN, PKIG, ABHD14A, GBP7, SELENOM, AKAP7, TAP1, SAMHD1, PSMB9, CEACAM1, SAMD9, KIFC3, NCF1, ZNF620, PYHIN1, CCL2, GCNT1, GLIPR2, SELL, PARP8, ASCL2, MCOLN2, VCPIP1, ATP10A, HERC5, ARK2N, GNG5, IFFO1, RASGRP3, HELB, IL1RN, DLL1, SIRPG, PPM1K, MDK, IL18RAP, DGLUCY, HSH2D, TENT5A, LAP3, ATF5, JAK2, PSME1, TRANK1, DRAP1, DCK, ETV7, MAP3K5, TMEM62, TYMP, KCNA3, CYP2J2, IRF2, DEPDC7, RBM11, ECE1, KPNB1, TTC21A, GIMAP4, SSX2IP, PML, UBE2L6, FANCA, NADK, TRIM21, IPCEF1, MAP3K8, MICB, TBX21, RSAD2, ATG2B, PRR5, CARD16, STARD10, PRDX4, EIF2AK2, FAHD2B, CD164, HDX, GMPR, TMEM71, PDK2, SP110, VCAN, SLC18B1, MOB3C, ANXA2R, ARRDC2, LYN, APOBEC3A, ALPK1, FAM3A, ECRG4, KLF5, TLR1, RGS1, SCARB2, BAG1, SLAMF7, SCML4, KRT2, MLKL, LGALS3BP, CHSY1, NDC80, LRRC2, CCDC146, TNFSF10, ADAR, TBC1D1, ICOS, NMB, ARHGEF3, C3AR1, DNPEP, WDTC1, GBP2, LYPD3, C2CD4D, UBQLN2, H1-0, PGPEP1, IFIT3, PTMS, XIAP, LNPEP, MAP1LC3A, GPC2, MASTL, JAML, XRN1, SMCHD1, PTPN1, CACNA1A, MT2A, DNAJC18, IFI44L, PATL2, QPCT, SOCS1, CALHM6, DDX60, IFI27, TNFSF13B, IL4I1, PTGER2, TM7SF2, PLAAT2, CHRNB1, USP42, PLAC8, ISG20, BLMH, TTC39B, LINS1, ACTA2, UBA7, GPR155, PGAP1, SLFN13, ODF2L, TGM1, USP28, CYREN, CHRNA6, SQOR, CNDP2, PILRA, PARP11, NELL2, PNPT1, VSIG1, TMEM140, IFIT5, SDS, SUPT3H, VAMP5, FXYD2, BRCA2, CD27, LPP, ARHGAP25, MMP7, ITPK1, GCNT2, CASTOR1, SNX6, TRIM56, SIT1, IRF1, SIDT1, RTP4, HIF1A, FRMD4B, RGCC, ZCCHC2, TAPBP, IFIT1, BCL2L14, EXOC2, XAF1, TCEAL9, CPNE7, PRKCE, CD14, RBM43, LPIN2, SAMD9L, PLEK, PCGF5, CCDC142, CMTR1, TUBA4A, HES4, ACOT9, VAMP1, SOD2, PARP14, ISG15, LY75, FAM13A, ITGB2, TMEM229B, RBCK1
